Paper: PMC7716704
Gene lists read by software from the paper's tables and supplementary files (Rummagene). Names were converted to human gene symbols, whatever the organism studied; row order is not kept.

Column: Supplementary_Data3.xlsx-Table_SII-Unnamed_2
Caption: Supporting Data
Genes (33): ALK, APC, ATM, CCND1, CDKN2A, DDR2, EGFR, ERBB2, ERBB3, ERBB4, FGFR2, FGFR3, FGFR4, IRS2, ITM2A, KEAP1, KRAS, NF1, NFE2L2, NLRP4, NOTCH1, NOTCH2, OR6F1, PTPN11, PTPRD, RB1, RET, RNF43, ROS1, SMARCA4, SMO, STK11, TP53
